Paper: PMC8581000
Gene lists read by software from the paper's tables and supplementary files (Rummagene). Names were converted to human gene symbols, whatever the organism studied; row order is not kept.

Column: 41419_2021_4362_MOESM1_ESM.xlsx-Sheet1-Unnamed_1
Caption: differential binding protein profiles between PURPL and EGFP RNAs identified with HPLC-MS (Supplementary Table **S1**)  Supplementary Table S1
Genes (280): AASS AATF ABITRAM ACAA1 ACAD10 ACADSB ACIN1 ACSL4 ACTN1 AKAP8 AKR1A1 ALDH7A1 ANO3 ANO6 ARHGEF2 ARIH2 ARL6IP4 ARL8B ASAH1 ASPH ATP5MK ATP6V1C1 ATRIP BID BRCA2 BRD4 BSG C11orf58 C11orf68 CAV1 CBFB CCDC6 CCDC9B CCNK CCS CD276 CD2AP CD70 CD74 CDK9 CDKN2A CEMIP2 CHMP2A CHORDC1 CLIC1 CNOT11 COASY COPG2 CRAT CRIP2 DAP3 DAPK1 DCUN1D5 DDX23 DDX39A DDX47 DDX54 DENND2B DERL1 DERPC DFFA DISC1 DLGAP4 DPYSL5 DUS2 EHD3 EIF2D EIF3D EIF3E EIF4EBP1 ELAVL2 ELOC ENAH EPHX1 ERI2 ERO1B FAHD1 FBXO7 GALK1 GANAB GAR1 GCDH GOLPH3L GORASP2 GPATCH4 GPI GPNMB GRSF1 GTF2E1 GTF2H1 H1-5 H2AC17 H2AC4 H2AX HACL1 HACL2 HAX1 HHAT HNRNPAB HNRNPDL HNRNPK HNRNPR HOXD11 IER3IP1 IGLL5 IKBKG ILF3 IMPDH1 INTS6 ISY1 ITGB1 ITGB8 JAGN1 JPT2 KRAS KRT6A LAMP1 LARP1 LIMA1 LMAN1 LRRFIP2 LSS LYAR MAGED1 MAP3K3 MAPK1 MARCKS MCTS1 MEAK7 MED17 MED30 MELTF MICU2 MMUT MOCS2 MRGBP MRPL13 MRPL9 MRPS27 MRPS34 MRRF MTA1 MTAP MTDH MTX1 MTX3 MYDGF NAP1L4 NDUFA13 NDUFA6 NELFE NENF NIF3L1 NIPSNAP2 NME1 NMT1 NOP16 NQO1 NRBP1 NUDT2 NUP35 OGFR OPA1 OSTF1 OTUB1 OXCT1 P4HA1 PAF1 PAFAH1B3 PBXIP1 PCIF1 PCK2 PCNX1 PDLIM1 PDPR PDS5B PFKP PIH1D1 PIN1 PIP4K2A PIP4K2C PITRM1 PLD3 PLS1 PMM2 PMVK PNISR POLR2H POLRMT POTEI PPIE PPOX PRPF38B PRSS3 PSAP PSEN1 PSMA3 RAB2A RAB35 RAB5B RABAC1 RABEP1 RASSF9 RBBP4 RBM10 RBM12 RBM25 RBM3 RBMXL2 RHOB RILPL1 RPL35 RPL9 RPS29 RPS3 RPS6KA1 RPS6KA3 S100A4 SAR1A SARS1 SCN2A SEC13 SEC22B SETX SH3BP1 SHOX SKIC8 SNRNP40 SNRPB2 SNX12 SORD SOX6 SP100 SPATS2 SPR SSR3 SSR4 STAMBP STK3 STX16 STX8 SUPT16H TBC1D22A TCEA1 TEX9 THRAP3 TIAL1 TMED9 TMEM109 TMEM209 TNPO3 TOR1AIP1 TPD52 TRA2B TRDMT1 TRIP13 TRMT2A TRMT6 TRPC5 TSEN34 TSFM UBE2NL UBE3A UBQLN2 ULK1 UNG UQCRB USP15 VAT1 VDAC3 VPS28 VTI1A WASF2 XPNPEP1 XRN2 YKT6 ZFPL1 ZMPSTE24 ZNF598 ZYX
